Paper: PMC9978971
Gene lists read by software from the paper's tables and supplementary files (Rummagene). Names were converted to human gene symbols, whatever the organism studied; row order is not kept.

Column: main.nxml--Channel
Caption: in line with our analysis using RNA-seq data from TCGA database, as summarized in **Table 2**  Expression and functions of TRP channels and association with overall survival in liver cancersHRTRPC1TRPC6TRPM7TRPV1TRPV2TRPV4
Genes (7): HR, TRPC1, TRPC6, TRPM7, TRPV1, TRPV2, TRPV4
